Paper: PMC10319738
Source: Rummagene, which extracts columns of genes from supplementary tables. Genes are given as human symbols even where the study used another organism, and not in the table's order.

Column: 41598_2023_37870_MOESM4_ESM.docx-1-IL2RA
Caption: found that recurrence was associated with higher expression of cancer/testis antigen (CTA) genes including MAGEA1**2**  Supplementary Information 4
Genes (18): TNFSF4 IL10 GZMB CD3G IFNA17 CCNB2 FCGR1A TIGIT LAG3 CCR2 SLAMF8 CCL18 TP63 BRCA1 S100A8 FCGR3B SELL TLR3

Column: 41598_2023_37870_MOESM4_ESM.docx-2-MAGEA12
Caption: found that recurrence was associated with higher expression of cancer/testis antigen (CTA) genes including MAGEA1**2**  Supplementary Information 4
Genes (11): MAGEC2 CCR6 CDKN2A GAGE12J ITK MAGEA3 TLR3 IL12A HLA-G XAGE1B BAGE
